Paper: PMC5413367
Gene lists read by software from the paper's tables and supplementary files (Rummagene). Names were converted to human gene symbols, whatever the organism studied; row order is not kept.

Column: v1.xml-Table_1-PTP
Genes (8): PTPRJ PTEN PTPN12 PTPRO PTPRK DUSP6 INPP5J DUSP4
